Gene lists read by software from the paper's tables and supplementary files (Rummagene). Names were converted to human gene symbols, whatever the organism studied; row order is not kept.

Genes (525): IFIT3, APOBEC3D, MPP7, CDKN1A, ATP1A1, IQGAP2, RRAS2, ITGA2, APOBEC3C, TBC1D8, SOAT2, RNF213, RNF144A, RAB11FIP1, MRPL52, RASGRP3, AP1S3, HACE1, GIMAP8, SLC16A10, ANKRD18A, S1PR4, AFDN, CLMN, HELB, SLC7A3, CCR4, ANKRD13A, CALHM2, SLA2, EPSTI1, GAB2, APOBEC3H, TEAD1, JAKMIP2, TRAF5, SP140, CARMIL1, CCR7, NLRP14, RSAD2, RNF43, ARHGEF12, OOEP, TTC39B, KCNJ11, SHROOM2, ABCA1, ZNF512B, CD109, NXN, TTC9, ZNF704, LRIG3, MCTP2, BCL2A1, LMO2, ACSL5, ZNF880, PREX1, ATP10A, EFEMP1, S100Z, GPX7, GABRA5, CFHR1, LRRN1, GIMAP2, KREMEN1, APBA2, DNAJC30, SPATC1L, ROBO1, OAS1, ULBP1, RNLS, PTGER2, CALN1, SOCS1, CFAP68, DPP4, VEGFC, ZNF827, FXYD5, KCNK1, CTSS, CCR1, MBP, RAPGEF4, NOVA1, SERPINB9, EPHB1, TTLL7, SOCS2, GGTLC3, RORC, ZFP2, LY9, CD83, LRIG1, POF1B, GGTLC1, HMGA2, RIGI, GIMAP4, TFDP2, BMP10, WNK2, NEIL2, POPDC1, TBC1D22B, WDR31, CEP126, CCND2, GRPEL2, ADAMTS3, MCTP1, HLA-B, SNX14, TESPA1, LPAR6, DNTT, ARSB, DUSP6, VSIR, PJA1, RPL22L1, BHLHE40, MTSS2, AKAP7, ZSCAN18, EGLN1, IRAG2, TK1, LYST, SLC25A30, LGMN, FHIT, IFTAP, ANGPT1, SMPD3, PDK2, EPHB6, TMEM217, ARRB1, PDE3B, CD52, LAPTM4B, UGP2, ZCCHC14, ZNF57, CAMSAP2, VNN2, MAPKAPK3, KLHL2, CCNJL, CIB2, ARMCX6, ZNF141, SH3BP1, IL32, SMOX, OGFRL1, UBE2E3, PTGIS, LONRF2, PLPP3, BIN2, GBP5, TMEM26, NEXN, TMEM163, BIN1, TGFBR3, CREB3L1, SLC66A3, CLYBL, MAML3, DPY19L2, PDE4A, BAG3, LTB, MEST, ZFPM2, PPP4R4, BST2, SLCO1A2, PHLPP1, SCGB3A1, H2BC14, ETS2, IFT70A, GCA, OPTN, FAM111B, TCEAL9, RUNX2, SH2B3, PRDM1, P2RX7, CARD6, ROPN1B, SLC6A6, FGD5, CASP4, CDKN2A, BMPR2, JAZF1, NTSR1, SLFN13, SRD5A1, IL4, LAMP3, CYB5A, IL15RA, ITPR2, SLAMF1, H2AC14, MAPK8, CFH, HEBP1, ARL10, APOL1, RAB19, AKAP12, KLF9, ZNF268, NFKB1, TNFRSF9, CAPG, RNF150, ELK3, CCNI2, RBM38, CTSB, RIPK2, AFF2, TPMT, CTNNA1, HSF2BP, CLEC12A, TRPC3, PRKAA2, RALGPS1, SPATS2L, LRRC3C, C1orf21, H2AC6, IER5, LGALSL, SLC35F3, PHKA1, C11orf71, GPR158, RND3, KCTD3, PIM1, PRF1, PRKAG2, SMAD6, CNKSR2, ADAMTS10, SH2B2, SCRN1, NRROS, MAP3K8, SLAMF6, CD37, TCIRG1, RHBDD1, APLN, SORL1, FAM241A, EPAS1, SLC38A3, SIX3, HLF, DZIP1, MEIS1, PIK3CD, BCL2L11, PSMA8, APOBEC3F, OCLN, SH2D1A, DUSP19, IGLL1, XCL2, GAB1, NLRP11, DAB2IP, ANKRD33B, KLHDC10, TSHZ3, SLC18A2, COL6A3, SELENON, PPARG, GFRA1, COCH, FAM107B, GNA11, RORA, GXYLT2, GSC, HVCN1, FGL2, MECOM, DDX19B, HOXD13, SET, CD70, STXBP5L, CHST1, SMAD1, TRPM2, SCN3A, F2R, ATRNL1, GFI1, TUSC3, TMEM132D, MAML2, GRIP1, ZNF555, CA6, ARRDC4, ENO2, ICAM1, PCED1B, SV2B, RAB33A, SMAD5, CAV1, DCLK3, POU3F2, FZD3, SLIT2, NR6A1, TNF, GPRIN3, GGTLC2, USP53, CD58, PLEKHG1, ZNF718, H1-0, CCDC62, NFATC2, FOXO1, JCHAIN, PIK3R5, CASP1, UBASH3B, ZSCAN23, SNTG2, IL10, KCNN4, TNFSF10, CPA4, DAB2, BEX3, SLFN12L, FLRT3, KLHL29, GZMK, LTA, ARHGAP44, CTHRC1, INPP4B, NIBAN1, OSBPL1A, BLK, GIMAP6, GPR176, EGR1, HTR2B, ACVR1, RAB3D, WSB2, HFE, STK3, CPA5, ZNF233, F2RL2, ATP10D, ARHGAP10, CARD16, ADAM19, GKAP1, CAMK2D, TNFRSF10A, NEK6, GCSAM, NLN, SAMHD1, SLC10A5, KIF5A, WDFY1, PTPN22, CES3, OGN, SDHAF4, B4GALT5, GNPTAB, PIK3CG, MX2, NABP1, EVI2A, TCF4, ATP6V0A1, SLC25A24, TP53INP1, GPR157, ARHGAP29, CHAT, CRAT, IKZF4, AKR1C3, XCL1, APOBEC3G, ZNF738, NLRC5, MXRA7, TSPAN13, MAPRE3, CDON, PTPA, MAP3K5, TC2N, PCBP3, ABCA5, TMEM200A, CCL1, IL18R1, MGST2, ZFP37, ACKR3, LIF, IL4R, BATF, KLF7, BACH2, GALNT1, B4GALT6, PXDN, HLA-C, FAM167A, PIR, SLFN12, H2AC13, VRK2, PALLD, OAS3, PTGER4, ZNF595, TNFSF4, SORBS3, FAM78A, GPC3, SMAP1, STK33, ELL2, BST1, PCYT1B, IL15, CYBB, GSE1, H2BC26, SH3GL3, CCDC144A, AMIGO2, APCDD1, CHRDL1, GZMA, DYNC1I1, STAT4, ZNF844, RDH13, RAB32, RRAS, MCOLN2, ARHGAP18, FBXO16, KIF3A, IFI30, ADGRA2, SCML1, GAA, ZNF215, VEGFD, EGLN3, DEFA4, ASIC1, H2BC5, ZNF562, CORO2A, PLCL1, CTDSP2, PLP2, PTPRM, ZNF418, EPB41L2, MDFIC, CMIP, ADAMTS1, ENC1, FAT4, RGPD3, LDLRAP1, TREML2, GPT2, FUCA1, CHN1, DISP3, TTYH2, S100A10, CACNA1D, ZNF354C, HLA-A, CISH, ALDH1B1, LRIF1, OAS2, CANT1
Column: MOL2-14-974-s010.xlsx-T-ALL_Microarray_Singh_et_al-Unnamed_6
Caption: microarray profiling was carried out on these six T‐ALL cell lines (Fig. 1A, Table **S1**)  Table S1. Microarray expression analysis of six T‐ALL cell lines  Click here for additional data file

Paper: PMC7191193
